Paper: PMC8616119
Source: Rummagene, which extracts columns of genes from supplementary tables. Genes are given as human symbols even where the study used another organism, and not in the table's order.

Column: cancers-13-05623.nxml--Gene_Name
Caption: 7 candidates have been reported to be involved in radioresistance via a literature search (**Table 1**)  List of 36 specific radioresistance-associated gene candidates in OSCCHIST1H2BHHIST1H4IRPL36AHIST1H3AHIST1H3FARTNPSMC3IPCCDC78FBXL6CENPHACOT7UBE2TFAM72BTRIML2HIST1H2BIOIP5ZWINTNAGSEPPK1HAUS8TMSB10FANCGHIST1H3IEME1GSDMBRANBP1NFKBIL2POC1ANUDT1GINS2CDC45PABPC1LGOLGA8BATHL1SPC25CKS2
Genes (35): ACOT7, ARTN, CCDC78, CDC45, CENPH, CKS2, EME1, EPPK1, FANCG, FBXL6, GINS2, GOLGA8B, GSDMB, H2BC9, H3C1, H3C11, H3C7, H4C9, HAUS8, NAGS, NUDT1, OIP5, PABPC1L, PGGHG, POC1A, PSMC3IP, RANBP1, RPL36A, RUMY2, SPC25, TMSB10, TONSL, TRIML2, UBE2T, ZWINT
